Source: Rummagene, which extracts columns of genes from supplementary tables. Genes are given as human symbols even where the study used another organism, and not in the table's order.

Genes (43): PRDX6, ATRN, PSMB10, TUBA8, PDGFC, ACTG2, FERMT3, RNH1, PARVB, ASPH, LIMS1, GPNMB, TWF2, SEPTIN2, PRSS23, PRG4, SERPINA3, UBA1, RAB37, GNAZ, ADAM10, TUBA1A, B2M, MTTP, THBS3, TUBB1, APOF, ORM2, TYMP, CTSW, LGALSL, ANXA11, DCN, GPC1, HLA-B, FAT4, SERPINB3, BMP1, ILK, PTPN6, C6orf120, CELSR1, SERPINE2
Column: ADVS-12-2501336-s001.docx-1-Proteins

Paper: PMC12224922
